Paper: PMC9240315
Source: Rummagene, which extracts columns of genes from supplementary tables. Genes are given as human symbols even where the study used another organism, and not in the table's order.

Column: Table_1.DOCX-2-DEmRNAs
Caption: the GSE58294 dataset (Figures 2E,F). Lists of DEcircRNAs, DEmiRNAs, and DEmRNAs are available in **Supplementary Tables S1**  Click here for additional data file
Genes (281): ABCA1 ABHD5 ACKR4 ACOX2 ACSM2A ADAM23 ADGRG3 AFF3 AGBL3 AK4 AKNAD1 ALOX15 ANKRD22 ANKRD36B ANXA3 ANXA8 ANXA9 AOPEP APBA2 ARG1 ARK2C ARL6IP4 ASPH ATXN2L AXIN2 BCAT1 BCL2A1 BEX2 BMX BTBD19 BTNL3 BTNL8 C12orf42 C1QC C1orf226 C3orf62 C8orf88 CACNA1E CASP5 CBR3 CCDC71L CCL23 CCR7 CD177 CD19 CD27 CD72 CD79B CDCA5 CELSR1 CFAP58 CFD CHPF2 CHRNA10 CILP CLEC4D CLEC5A CLIC3 CNTNAP2 COL4A3 COL5A3 COX7B CWF19L2 CXADR DAAM2 DDIT4L DMRT2 DNAI7 DPF2 DRAP1 DRC1 DSC2 EBF1 ECHDC3 EEIG1 EFNA5 F12 F5 FAM111B FAM133A FAM174C FAR2 FAT3 FCAR FCRL1 FCRL4 FCRL5 FGF13 FGF9 FKBP9 FOLR3 FREM3 GAB1 GABRB2 GADL1 GAGE1 GALNT14 GJB6 GK3 GLIS2 GLOD5 GNAZ GPR141 GPR84 GRIP1 H2AC15 H4C4 H4C8 HECW2 HEPACAM2 HNRNPL HTRA1 ID3 IDO1 IL18RAP IL1R1 INSC IPO11 ISM1 ITCH ITGA1 KAZN KCNH7 KCNH8 KIAA0825 KL KLHL13 KLHL14 KREMEN1 LCN10 LECT2 LILRA5 LIX1 LPAR4 LRRN1 LTB LYVE1 MAOA MCEMP1 MIER2 MMP19 MMP9 MOCS1 MPPED2 MPZL2 MRPL12 MRPL41 MS4A4A MSX1 MTARC1 MYCT1 NALF1 NELL2 NEURL1 NFIB NME8 NOG NR1D2 NSG2 NSUN7 NT5E OLAH OLIG2 OLR1 OMG OR2B6 OSBPL10 OSBPL1A OSM OVOL2 P2RX5 PASK PDE9A PDZK1IP1 PFDN6 PGLYRP1 PIEZO1 PLIN5 PLXDC2 PMP2 PNPLA1 PRDM5 PRL PROM1 PRRG4 PRSS33 PRTG PTP4A3 PTPRD RAB36 RAG1 RASA4 RASEF RBMS3 RGL3 RPH3A RPL22L1 RSPH14 S1PR3 SAP30 SBNO2 SCN3A SCRG1 SEMG1 SEPTIN1 SERTAD3 SFXN5 SH3GL3 SHOC1 SHOX SIGLEC6 SIGLEC8 SIPA1L2 SLC22A1 SLC22A4 SLC26A8 SLC37A3 SLC38A5 SLC5A9 SMIM24 SNX22 SOFU1 SOX9 SPAG6 SPIB SPON1 SPRED2 SPRY1 SPTLC3 SRCIN1 ST6GALNAC3 STRBP SYCP1 SYN2 TAF3 TANC2 TCL1A TCN1 TENM1 TGFA TGFBR3 THSD4 TIMM8A TJP1 TLCD4 TLR5 TMC6 TMEM272 TMEM45B TMT1B TNFRSF25 TPH1 TPM2 TPST1 TRAF7 TRIM9 TSGA10 TTN TUB TZMP1 UBE2G2 UBE2S UGT2B28 VANGL2 VSIG4 XRCC2 ZFP14 ZFP28 ZNF404 ZNF415 ZNF438 ZNF439 ZNF467 ZNF521 ZNF536 ZNF570 ZNF594 ZNF595 ZNF608 ZNF711 ZNF727
